Paper: PMC1887714
Gene lists read by software from the paper's tables and supplementary files (Rummagene). Names were converted to human gene symbols, whatever the organism studied; row order is not kept.

Column: 992090.nxml--Unnamed_0
Caption: RNA are presented in Fig. 4, and all the cytokines tested are listed in **Table**  Cytokine RNA Expression of Donor GraftsCytokineIFN-γIL-15IL-6IL-10MIFLTβTGF-βTNF-αTNF-βIL-2IL-4IL-5IL-9IL-13IFN-β
Genes (9): IL6 IL5 MIF IL13 IL10 IL9 IL2 IL15 IL4
